Paper: PMC9852722
Source: Rummagene, which extracts columns of genes from supplementary tables. Genes are given as human symbols even where the study used another organism, and not in the table's order.

Column: Table1.DOCX-1-CFLAR
Caption: Click here for additional data file
Genes (101): ALK, ALKBH7, APP, ARHGEF2, ASAH1, ATRX, AXL, BACH2, BAX, BCL2, BCL2L11, BIRC2, BIRC3, BNIP3, BOK, BRAF, CAMK2A, CAMK2B, CAMK2D, CASP8, CAV1, CD40, CDC37, CDKN2A, CXCL8, CYBB, CYLD, DIABLO, DNM1L, DNMT1, EGFR, FADD, FAS, FASLG, FLT3, FZD9, GATA3, HAT1, HDAC9, HMGB1, HSP90AA1, HSPA4, ID1, IDH1, IDH2, IPMK, ITPK1, KLF9, LEF1, MAP3K7, MLKL, MPG, MYC, MYCN, NLRP3, NLRP6, NUPR1, OGT, OTULIN, PANX1, PELI1, PGAM5, PLK1, PPIF, PYGL, RBCK1, RIGI, RIPK1, RIPK3, RNF31, SHARPIN, SIRT1, SIRT2, SIRT3, SLC25A4, SLC39A7, SPATA2, SPATA2L, SQSTM1, STAT3, STUB1, TARDBP, TERT, TLR3, TLR4, TNF, TNFRSF1A, TNFRSF1B, TNFRSF21, TNFSF10, TP53, TRADD, TRAF2, TRAF5, TRIM11, TRPM7, TSC1, USP22, XIAP, YBX3, ZBP1

Column: Table1.DOCX-1-CAMK2G
Caption: Click here for additional data file
Genes (106): AIFM1, ALOX15, BID, CAPN1, CAPN2, CASP1, CHMP1A, CHMP1B, CHMP2A, CHMP2B, CHMP3, CHMP4A, CHMP4B, CHMP4C, CHMP5, CHMP6, CHMP7, EIF2AK2, FAF1, FTH1, FTL, GLUD1, GLUD2, GLUL, H2AB1, H2AB3, H2AC1, H2AC11, H2AC12, H2AC17, H2AC18, H2AC19, H2AC20, H2AC21, H2AC25, H2AC4, H2AC8, H2AJ, H2AX, HSP90AB1, IFNA1, IFNA10, IFNA13, IFNA14, IFNA16, IFNA17, IFNA2, IFNA21, IFNA4, IFNA5, IFNA6, IFNA7, IFNA8, IFNAR1, IFNAR2, IFNB1, IFNG, IFNGR1, IFNGR2, IL1A, IL1B, IL33, IRF9, JAK1, JAK2, JAK3, JMJD7-PLA2G4B, MACROH2A1, MACROH2A2, MAPK10, MAPK8, MAPK9, PARP1, PLA2G4A, PLA2G4B, PLA2G4C, PLA2G4D, PLA2G4E, PLA2G4F, PPID, PYCARD, PYGB, PYGM, RNF103-CHMP3, SLC25A31, SLC25A5, SLC25A6, SMPD1, STAT1, STAT2, STAT4, STAT5A, STAT5B, STAT6, TICAM1, TICAM2, TNFAIP3, TNFRSF10A, TNFRSF10B, TYK2, USP21, VDAC1, VDAC2, VDAC3, VPS4A, VPS4B

Column: Table1.DOCX-1-H2AZ2
Caption: Click here for additional data file
Genes (102): AIFM2, ANXA1, ATG5, AURKA, AURKC, AVEN, BBC3, BCL2L1, BMI1, BRD4, C5, C6, C7, C9, CASP10, CASP2, CASP6, CD274, CD74, CDC7, CDK9, CERK, CTSB, CXCL5, DAPK1, EGR1, ESR2, EZH2, FASN, FKBP1A, FLOT1, FLOT2, FMR1, FNDC4, FNDC5, FPR1, GJB1, GNLY, GSDMD, GSK3A, GSK3B, H2AB2, H2AC13, H2AC14, H2AC15, H2AC16, H2AC6, H2AC7, H2AZ1, HGF, HSPA5, HTRA2, KL, KLHDC10, MAPK14, MERTK, METTL3, MIF, MKRN1, MYH9, NAT2, NFE2L2, NFKB1, NFKBIA, NGFR, NOX4, PAK1, PDCD6IP, PGLYRP1, PITPNA, PPIA, PPP1R3G, PRKAA1, PRKAA2, PRKN, PTEN, PTGES3, RALBP1, RB1, RCN1, RELA, SERTAD1, SFTPA1, SGK1, SIRT5, SIRT6, SLC25A37, SOAT1, SP1, SRC, STING1, TIMM50, TNFSF12, TNIP1, TNIP3, TP53I3, TRPC6, TXN, TYRO3, UCHL1, UHRF1, ZNF7

Column: Table1.DOCX-1-CD40LG
Caption: Click here for additional data file
Genes (102): ACHE, ACTB, ACVR1B, AFP, AGFG1, AHR, AIM2, APC, ATP2A1, BAP1, BDNF, BECN1, BUB1B, C20orf204, CAD, CBL, CCL2, CHL1, CHUK, CLEC7A, CTSD, CTSH, CTSL, CTSS, CXCL1, DDX3X, DIRAS3, DPEP1, DRD2, DSTYK, EEF2, EIF2A, EIF2AK3, EPAS1, FAP, G6PD, GJA1, GPX4, GSN, H1-5, HIF1A, HMOX1, HPRT1, HSPA8, HSPA9, HSPD1, IKBKB, IKBKG, IRAK1, KIAA1191, KIF11, KRT1, KRT14, KRT18, KRT5, KRT8, LAMP2, LRP1, MAPK1, MAPK3, MAPKAPK2, MEFV, MIB2, MMP13, MPRIP, MTOR, NFAT5, NOD2, NPM1, NQO1, PADI4, PIKFYVE, PINK1, PRDX1, RARG, RPL5, RPS19, SLC16A1, SLC25A13, SOX17, TAB1, TAB2, TAB3, TBK1, TGFBR1, TNFRSF25, TNIP2, TNNT2, TP63, TPM1, TPM3, TRAF3, TRIM24, TSC2, UBC, UBR2, VCP, VIL1, VIM, XBP1, YWHAE, YWHAG

Column: Table1.DOCX-1-RANBP2
Caption: Click here for additional data file
Genes (106): ACTC1, AFG3L2, AHSG, ASIC1, ATF4, CADM1, CALM1, CALM2, CALM3, CALU, CCT5, CLTC, COPA, COPB2, COXFA4, DDX5, EEF1A1, EIF4EBP1, EMD, FLII, FLNC, FUS, GBE1, HNRNPA1, HNRNPA2B1, HNRNPU, HSPA1A, IKBKE, IL4, KHDRBS1, KLF6, KRT10, KRT16, KRT19, KRT6A, KRT7, LGALS1, LGALS3, LITAF, LTBP1, MAP1B, MYH14, MYO1C, MYO5A, MYO6, NRIP1, NSUN2, NUP214, OPTN, PABPC1, PABPN1, PARK7, PCM1, PFKL, PKM, PKP2, PNKD, PPM1B, PPP1CB, PRPS1, PRSS1, PSMA3, RBMX, RIPK2, RPL11, RPL13, RPL13A, RPL15, RPL22, RPL27, RPL35, RPL7A, RPS10, RPS14, RPS17, RPS20, RPS24, RPS27, RPS3, RPS6, S100A10, S100A4, S100A6, SFPQ, SLC25A1, SLC30A9, STK38, TANK, TCOF1, TCP1, TET2, TNFRSF8, TPM2, TRAF6, TRIM28, TUBA1C, TUBA4A, TUBB4A, TUBB4B, TUFM, UBE2D3, UBE2L3, UGDH, ULK1, XRCC5, XRCC6

Column: Table1.DOCX-1-PLEC
Caption: Click here for additional data file
Genes (106): ADAMTSL4, AGO2, AP2B1, AP2S1, ATAD3A, BAG2, BANF1, BCLAF1, CAPZA1, CCNT1, CCT3, CCT6A, CCT8, CNBP, CUL4A, DDX17, DNAJA1, DNAJA2, DYNLL1, EIF4B, ELAVL1, FIP1L1, GOSR1, HNRNPF, HNRNPH1, HNRNPH3, HNRNPL, HNRNPM, HOOK1, HSPA1B, IGF2BP1, IGF2BP3, IL24, IQSEC1, IVNS1ABP, KRT2, KRT86, KRT9, LARP1, MAP1LC3A, MPP1, MRPS12, MVP, MYCBP, MYL12A, MYL6, MYL6B, MYO1B, MYO1D, NME8, NUCLEOLIN, PAWR, PCBP1, PDIA4, PDIA6, PDLIM7, PRPF8, PSMC4, RCC2, RFWD3, RIOK1, RNGTT, RPL10A, RPL12, RPL23, RPL23A, RPL26, RPL28, RPL29, RPL3, RPL34, RPL4, RPL6, RPL7, RPL9, RPLP1, RPLP2, RPS12, RPS13, RPS16, RPS18, RPS23, RPS26, RPS29, RPS4X, RPS8, SCYL2, SF1, SLC25A10, SNRPE, SRSF1, SRSF7, SRSF9, SSBP1, SVIL, SYNCRIP, THRAP3, TMOD3, TPM4, TRA2A, TRA2B, TRIP6, TUBA1B, TUBB6, WDR77, XRN2

Column: Table1.DOCX-1-SNRPF
Caption: Click here for additional data file
Genes (104): ADRM1, AKAP8L, AKNA, ALYREF, AMBRA1, APOOL, ATP5F1C, ATXN2L, CALML5, CAPN7, CARD6, CDC42BPG, CEP170, CEP44, CHTOP, CLINT1, COPS2, CPSF2, CPSF3, CPSF6, CRTAM, CTAG2, DCD, ELP1, ERH, ESYT2, FAF2, G3BP2, GCC2, GLTP, GOLGA3, GSDME, GTF3C3, H1-10, H1-2, H2BC12, HELQ, HEMGN, HRNR, HSPBAP1, KCTD5, LACTB, LIMCH1, LRRC59, LRRFIP2, LZTS3, MAIP1, MGA, MLF2, NUDT21, OBI1, OTUD4, PALMD, PKP3, PLEKHA5, PNN, POF1B, PPP1R12C, PREB, PRPF40A, RAI14, RBM14, RBM14-RBM4, RBM25, RHOXF2, RPL17, RPL38, RPL39, RPS25, RPS27L, SACK1D, SEC16A, SERBP1, SP6, SRP14, SRRM2, SRSF10, SRSF3, SRSF4, SRSF6, TANC2, TLE6, TMEM263, TMEM44, TNRC6B, TRAFD1, TWF1, TXNIP, UBAP2, UBL4A, UTP11, VBP1, WRNIP1, YBX1, YTHDC1, ZAN, ZC3HAV1, ZFP36, ZKSCAN4, ZNF146, ZNF217, ZNF24, ZNF391, ZSCAN20

Column: Table2.DOCX-0-180_DENRGs
Caption: Click here for additional data file
Genes (26): AP2S1, AURKA, BAX, BID, CAMK2A, CAMK2B, CAPN1, CASP8, CDC7, EIF4B, HGF, HSP90AA1, LGALS1, LTBP1, NOX4, NSUN2, PKM, PYGM, RPL3, SACK1D, SIRT1, SLC25A13, SLC25A5, TCOF1, TP63, VIM

Column: Table2.DOCX-0-180_DENRGs_1
Caption: Click here for additional data file
Genes (26): AKNA, BACH2, BAG2, C7, CAPZA1, CASP2, CAV1, CLINT1, EZH2, GATA3, IFNG, IL1A, IVNS1ABP, KRT18, MACROH2A1, MAPK10, MYH14, PPIF, PYCARD, RPL22, RPL34, RPS13, STAT1, TNFRSF10A, TRADD, TYK2

Column: Table2.DOCX-0-180_DENRGs_2
Caption: Click here for additional data file
Genes (26): ANXA1, CD274, CPSF3, DNMT1, EGR1, FASLG, FLNC, HOOK1, IGF2BP3, KLF9, KRT7, MPRIP, MRPS12, MYO1B, POF1B, PPP1R12C, RPL5, RPS25, TNFRSF10B, TNFSF10, TNNT2, TRAF2, TUBA4A, TXN, VIL1, ZBP1

Column: Table2.DOCX-0-180_DENRGs_3
Caption: Click here for additional data file
Genes (26): ACTC1, AHSG, AIM2, ALOX15, BCL2L11, BUB1B, CCT5, CDKN2A, EEF1A1, FNDC5, GLTP, GSN, H2AZ1, IDH1, IGF2BP1, IQSEC1, KIF11, MMP13, OTULIN, PARP1, PLA2G4D, RPL9, TLR4, TPM1, TPM3, TRIM11

Column: Table2.DOCX-0-180_DENRGs_4
Caption: Click here for additional data file
Genes (26): BCL2, BDNF, CALML5, CDC42BPG, CHMP4C, CLEC7A, FASN, HPRT1, JMJD7-PLA2G4B, KCTD5, KRT1, KRT19, KRT8, KRT86, KRT9, NOD2, PLA2G4F, PLK1, RARG, RCC2, RFWD3, RPL15, STAT2, STAT5B, TERT, TUBA1C

Column: Table2.DOCX-0-180_DENRGs_5
Caption: Click here for additional data file
Genes (26): ATP2A1, C20orf204, EIF4EBP1, H1-2, H1-5, H2AC11, H2AC13, H2AC21, H2AC6, H2AC7, H2AX, IDH2, IRAK1, KRT14, KRT16, KRT5, MYO6, PDLIM7, PKP3, PLA2G4E, PPIA, PRKN, RPS23, SLC25A10, SP6, TUBB4B

Column: Table2.DOCX-0-180_DENRGs_6
Caption: Click here for additional data file
Genes (24): ATAD3A, H2AC12, H2AC14, H2AC16, H2AC17, H2AC8, H2BC12, IKBKE, IRF9, KRT6A, MIF, MYCBP, PGAM5, PLA2G4B, RPL10A, S100A10, SVIL, TNF, TNFRSF25, TNFSF12, TPM2, TXNIP, UHRF1, VDAC1
